Paper: PMC3789755 (part 3 of 3)
Source: Rummagene, which extracts columns of genes from supplementary tables. Genes are given as human symbols even where the study used another organism, and not in the table's order.

Column: pone.0075682.s008.xls-Sheet0-2000-2013_Ingenuity_Systems_Inc_All_rights_reserved
Caption: genes enriched for these and other functions can be found in Table S5 and **Table S6**  Ingenuity Pathway Analysis (ii). Ingenuity Pathway Analysis for genes that decreased during transition from iPSCs to neurons.(XLS)  Click here for additional data file
Genes (1239): A4GALT, AASS, ABCE1, ABRACL, ACAA2, ACAP1, ACKR3, ACP5, ACSL3, ACSL5, ACSM3, ACTC1, ACY1, ADAM9, ADAMTS19, ADAMTS8, ADCY2, ADGRG2, ADM, ADSL, ADSS2, AEN, AGPAT5, AGTRAP, AHCY, AIMP1, AIMP2, AK4, AKAP1, AKT3, ALDH16A1, ALDH1B1, ALG1, ALG3, ALG6, ALG8, ALPL, ALYREF, AMD1, AMPD3, ANAPC1, ANKRD24, ANLN, ANO1, AP1M2, AP1S2, AP2M1, APOBEC3B, APOBEC3C, APOC1, APOE, APP, APRT, AR, ARHGAP11A, ARHGAP4, ARHGAP45, ARHGEF10, ARHGEF16, ARHGEF19, ARHGEF5, ARL2, ARPC1B, ARTN, ASF1B, ATF3, ATIC, ATP1A1, ATP2A3, ATP8B1, ATR, AUP1, AURKA, AURKB, AZGP1, B2M, BAX, BCAT1, BEND4, BIRC5, BLM, BMP4, BNIP2, BRCA1, BRCA2, BRD2, BRD4, BRD7, BRIP1, BST2, BUB1, BUB1B, BUB3, C18orf54, C19orf33, C1QBP, C1orf94, CABLES1, CAD, CAMTA1, CARD10, CARD11, CARD8, CARMIL1, CASP3, CAV1, CBLC, CBR1, CBS, CBX3, CBX5, CCDC150, CCDC169, CCKBR, CCL18, CCL20, CCL26, CCNA2, CCNB1, CCNB1IP1, CCNB2, CCNC, CCND1, CCNE1, CCNE2, CCNF, CCNG1, CCNJL, CCNK, CCNL2, CCT5, CD24, CD274, CD2AP, CD4, CD40, CD55, CD74, CD86, CD9, CDC123, CDC14B, CDC20, CDC25A, CDC25C, CDC42BPG, CDC45, CDC50B, CDC6, CDCA2, CDCA4, CDCA5, CDCA7, CDCA7L, CDCP1, CDH1, CDH3, CDK12, CDK18, CDK4, CDKN1A, CDKN1B, CDKN2A, CDS1, CDT1, CDYL, CEBPZ, CECR2, CEL, CENPE, CENPH, CENPI, CENPK, CENPN, CENPU, CENPW, CETP, CGN, CGNL1, CHAF1A, CHAF1B, CHDH, CHEK1, CHEK2, CHRDL1, CHST4, CHST6, CHST9, CHTF18, CHUK, CIDEB, CIP2A, CKS1B, CKS2, CLDN1, CLDN10, CLDN3, CLDN4, CLDN6, CLDN7, CLRN1, CLSPN, CLTC, CNDP2, CNKSR1, CNMD, COBL, COL9A1, COQ8A, CORO2A, COX5A, COX7C, CPNE7, CPVL, CRB3, CRIPTO, CSE1L, CST1, CST2, CSTF1, CTNNAL1, CTNNB1, CTSC, CTSD, CTSV, CTSZ, CUZD1, CXCL1, CXCL10, CXCL5, CXCL8, CYB5A, CYBA, CYCS, CYP1B1, CYP2S1, CYYR1, DARS2, DAZL, DBF4, DBI, DCP2, DCPH1, DDB2, DDIAS, DDT, DDX11, DDX21, DDX39A, DDX54, DEK, DEPDC1, DEPDC1B, DERL3, DESI2, DHCR24, DHX33, DHX37, DIAPH1, DIAPH2, DIAPH3, DKC1, DLGAP5, DMC1, DNA2, DNAJA4, DNAJC2, DNMT3B, DOT1L, DPEP3, DPP4, DRAP1, DSC2, DSCC1, DSG2, DSP, DTL, DUS3L, DUSP23, DUSP5, DUT, DYSF, E2F1, E2F2, E2F3, E2F4, E2F5, E2F6, E2F7, E2F8, E4F1, EARS2, EBI3, EBPL, ECHDC3, ECT2, EDA, EDARADD, EEF1E1, EGFR, EGLN3, EHD4, EIF2S3, EIF3B, EIF3E, EIF4EBP1, EIF4G1, EIF5A, ELAC2, ELF3, ELL2, ELOVL6, ENG, ENO1, ENPP1, EPAS1, EPCAM, EPHA1, EPHA4, EPS8L2, ERBB2, ERBB3, ERCC6L, ERG, ERMP1, ERN1, ERP29, ESCO2, ESPL1, ESR1, ESR2, ESRP1, ESRP2, ESYT3, ETS1, ETV4, ETV5, EXO1, EXOSC10, EXOSC2, EXOSC4, EXOSC5, EZR, F11R, F2RL1, FABP5, FADS3, FAM111B, FAM124A, FAM174B, FANCA, FANCB, FANCD2, FANCI, FASTKD4, FBL, FBXO5, FEN1, FERMT1, FGF19, FGF7, FGFR1, FGFR4, FH, FHDC1, FHOD1, FIRRM, FKBP11, FKBP4, FKBP5, FLAD1, FLT1, FLT3, FLT4, FOSL1, FOXA3, FOXH1, FOXM1, FOXO1, FRAT2, FST, FUCA2, FXYD5, FZD5, FZD7, FZD8, G3BP1, GABRA5, GAK, GAL, GALNT12, GALNT3, GALNT7, GART, GCDH, GCNT1, GDA, GDF15, GDF3, GDPD2, GEN1, GFPT2, GGCT, GGT1, GINS1, GINS2, GJA1, GLB1L3, GLDC, GLI1, GLYATL1, GMNN, GNL3, GNL3L, GNPNAT1, GPATCH4, GPD2, GPR143, GPR176, GPRC5B, GPSM3, GPX3, GRB2, GRB7, GRHL2, GRINA, GRM4, GRPR, GRWD1, GSDMD, GSK3B, GSTO2, GSTP1, GYG2, H2AX, H2AZ1, HACD1, HACL1, HAPLN3, HAS3, HDAC1, HDAC6, HEATR1, HELLS, HERC5, HESX1, HGF, HIF1A, HINT1, HIPK2, HJURP, HLA-A, HLA-C, HLA-DOA, HLA-DPA1, HLA-DPB1, HLA-DQB1, HLA-DRA, HMGA1, HMGA2, HMGN5, HMMR, HMOX1, HNF1A, HNF4A, HNRNPA2B1, HNRNPAB, HNRNPF, HNRNPM, HOOK2, HPN, HPRT1, HPS3, HRAS, HS2ST1, HSD11B2, HSF1, HSP90AA1, HSP90AB1, HSPA2, HSPA4, HSPA9, HSPB1, HSPD1, HTATIP2, HTR1A, HTR1D, HTR7, HYOU1, IARS1, ICMT, ID1, IDO1, IER2, IFIT2, IFNA2, IFNG, IGF1, IGF2BP1, IGF2BP3, IGFBP5, IKBKE, IL13, IL17RB, IL27, IL4R, IMPA2, INHBE, INPPL1, IPO5, IQGAP1, IQGAP2, IRF1, ITGA6, ITGB1, ITGB5, ITPK1, ITPR3, JADE2, JAK2, JARID2, KANK1, KARS1, KCNK6, KCNN2, KCNS3, KCTD14, KDM2B, KDM3A, KDM5A, KDM5B, KHSRP, KIF11, KIF14, KIF18B, KIF20A, KIF20B, KIF22, KIF23, KIF2C, KIFC1, KLF4, KLKB1, KLRG2, KNTC1, KRAS, KRT19, KRT7, KRT8, KRTCAP3, L1TD1, LAD1, LAMC2, LAMC3, LAPTM4B, LARGE2, LARS1, LARS2, LATS1, LBR, LCK, LDHA, LDHB, LGALS3, LGR4, LIG1, LIN28A, LIN28B, LITAF, LLGL2, LMNB1, LPAR3, LPCAT1, LRAT, LSM3, LSM4, LSR, LTBR, LYAR, LYN, LYPLA1, M1AP, M6PR, MACC1, MAD2L1, MAD2L2, MALL, MAN2A1, MAP3K11, MAP3K5, MAP7, MAP7D3, MAPK1, MASTL, MATK, MAX, MBD2, MCCC2, MCM10, MCM3, MCM4, MCM5, MDN1, MECP2, MED1, MELK, METAP1, METTL1, MFGE8, MFHAS1, MGME1, MGST1, MICB, MID1IP1, MIS18BP1, MLEC, MLKL, MLPH, MLXIPL, MMD, MMP25, MMS22L, MREG, MRPL11, MRPL15, MRPL30, MRPL37, MRPL9, MRPS15, MRPS9, MRTO4, MS4A1, MSH2, MSH6, MT-ND1, MT-ND2, MT1G, MT1X, MTA3, MTAP, MTARC1, MTFP1, MTFR2, MTHFD1, MTHFD1L, MTHFD2, MTHFS, MTIF2, MUC1, MX2, MXI1, MYB, MYBBP1A, MYBL2, MYBPC2, MYC, MYCBP, MYCN, MYH14, MYO1E, N4BP3, NAA15, NAA50, NACC1, NANOG, NASP, NAT10, NCAPG2, NCAPH, NCLN, NCOA3, NDC1, NDC80, NDUFB9, NEK8, NEMP1, NF1, NFE2L3, NFKB1, NFYB, NHERF1, NIP7, NLGN4X, NLN, NLRC5, NME1, NMI, NMRK2, NOLC1, NOP10, NOP16, NOP56, NOP58, NPAS1, NPM1, NPM3, NPR1, NQO2, NR2F6, NR6A1, NSMCE1, NSMCE2, NSMCE3, NSMCE4A, NTHL1, NUCLEOLIN, NUDT1, NUDT15, NUP107, NUP133, NUP155, NUP160, NUP205, NUP210, NUP37, NUP85, NUP98, NUPR1, OAS1, OCLN, OGA, OIP5, OLFML3, ORAI1, ORC1, ORC3, ORC6, OSBPL10, PABPC1, PABPC3, PAH, PAICS, PAK1IP1, PALD1, PAPLN, PARP1, PARP12, PARP14, PARPBP, PAWR, PAX8, PCDH1, PCDHGA11, PCK2, PCLAF, PCNA, PCOLCE2, PDCD11, PDGFA, PDIA6, PDLIM1, PDPN, PERP, PFAS, PFN1, PGAM1, PGAM5, PGR, PHB1, PHC1, PHGDH, PHLDA1, PHLDA2, PIK3R2, PIK3R4, PIM1, PIM2, PINX1, PIPOX, PKM, PKMYT1, PLA2G3, PLAAT3, PLAAT5, PLAU, PLAUR, PLCB2, PLCB3, PLCG2, PLCXD1, PLD1, PLEKHG6, PLK1, PLK4, PLPP1, PLPP2, PLS1, PLSCR1, PMAIP1, PMEL, PML, PNN, PNO1, PNP, PNPLA6, POC1A, PODXL, POLA1, POLA2, POLD1, POLE, POLE2, POLQ, POLR1A, POLR1B, POLR1G, POLR3G, POP7, POU5F1, PPAN, PPAT, PPL, PPM1H, PPM1J, PPP2CA, PPP2R5A, PPRC1, PPT1, PRC1, PRDM14, PRDM5, PRDX1, PRDX4, PRDX6, PRELID1, PRIM1, PRKAA2, PRKAR1A, PRKCA, PRKCD, PRKCE, PRODH, PROM1, PRPS2, PRR13, PRSS8, PSAT1, PSIP1, PSMA2, PSMB8, PSMC3, PTBP1, PTEN, PTGES, PTGS2, PTPA, PTPN6, PTPRC, PTPRN2, PTRH2, PTTG1, PUM3, PUS7, PYCARD, PYGL, PYGM, QNG1, RAB17, RAB25, RAB27A, RAB34, RACGAP1, RACK1, RAD21, RAD51, RAD51AP1, RAD54B, RAD54L, RAE1, RAN, RANBP1, RANBP2, RARRES2, RARS1, RASGRP2, RASIP1, RASSF1, RASSF3, RB1, RBCK1, RBL1, RBL2, RBM38, RBPMS, RBX1, RCC1, RCC2, RCL1, RELA, RELB, REXO2, RFC2, RFC3, RFC4, RHBDF2, RIF1, RIN2, RNASEH2A, RNASEH2B, RNF125, RNF26, ROR1, RPA3, RPF2, RPL10A, RPL11, RPL12, RPL13A, RPL15, RPL17, RPL22L1, RPL35A, RPL39L, RPL5, RPL8, RPL9, RPP25, RPS10, RPS11, RPS12, RPS15, RPS18, RPS26, RPS6KA1, RPSA, RRAS2, RRM2, RRM2B, RRP12, RRS1, RSPO4, RTKN2, RUMY4, RYR1, S100A6, SAAL1, SACK1D, SACK1G, SACK1H, SALL1, SALL2, SALL3, SALL4, SAMHD1, SARNP, SAV1, SBDS, SCAMP1, SCLY, SCN4A, SCN5A, SCNN1A, SCYL1, SDC4, SDR42E1, SEC23IP, SEL1L, SEL1L3, SEMA6A, SEPHS1, SERBP1, SERPINB2, SFRP1, SGO1, SH2B3, SH2D3A, SHMT1, SHMT2, SIGIRR, SINHCAF, SIRT1, SIT1, SIX4, SKA1, SKA3, SLC12A8, SLC15A3, SLC16A1, SLC16A5, SLC17A9, SLC1A5, SLC20A1, SLC25A13, SLC25A19, SLC25A21, SLC25A5, SLC26A6, SLC27A3, SLC27A6, SLC29A1, SLC29A2, SLC2A14, SLC2A3, SLC30A3, SLC38A5, SLC39A10, SLC39A14, SLC39A8, SLC3A2, SLC43A1, SLC43A3, SLC44A1, SLC4A11, SLC5A6, SLC5A8, SLC6A6, SLC7A1, SLC7A2, SLC7A3, SLC7A5, SLC7A8, SLCO1A2, SLCO4A1, SLCO4C1, SLFN13, SLIRP, SMARCA4, SMARCD2, SMARCE1, SMC2, SMC3, SMC4, SMC5, SMC6, SMPDL3B, SMS, SNRPB, SNRPD1, SNRPD2, SNRPD3, SNRPN, SNX5, SOCS1, SOD3, SORL1, SOX13, SOX15, SOX4, SP1, SPAG5, SPC24, SPC25, SPDEF, SPIB, SPINT1, SPINT2, SPMIP5, SPP1, SPRY2, SPRY4, SRD5A3, SRM, SRSF1, SRSF2, SRSF7, SSBP1, SSRP1, ST14, ST6GAL1, STAT3, STC1, STC2, STEAP3, STIL, STK26, STK3, STOM, STOX1, STRAP, STUB1, STX3, STXBP2, STYX, SUCLG2, SUMO1, SUPT16H, SUV39H1, SUZ12, SWAP70, SYT6, SYVN1, SZRD1, TACC1, TACC3, TAF1D, TAF4B, TALDO1, TAP1, TAP2, TARS1, TBC1D4, TBC1D8, TCF4, TCF7L1, TCF7L2, TCN2, TCOF1, TEAD4, TEK, TENT5B, TERF1, TERT, TESK2, TET1, TFAM, TFAP4, TFRC, TGFB1, TGM2, TGS1, THBS1, THBS4, THEMIS2, THOC6, THPO, THY1, TICRR, TIMCC, TIMELESS, TIMM13, TIMM23B, TIMM8A, TIPIN, TJP2, TJP3, TK1, TKT, TLCD1, TLR3, TMC6, TMEM132B, TMEM97, TMPRSS2, TMX1, TNF, TNFRSF10A, TNFRSF11A, TNFRSF8, TNFSF11, TNNT1, TNNT2, TNS3, TOMM40, TONSL, TOP1MT, TP53, TP63, TPCN2, TPR, TPST2, TPT1, TRAF2, TRAIP, TREM1, TRIB1, TRIB3, TRIM14, TRIM22, TRIM25, TRIM54, TRIM6, TRIML2, TRIP13, TSPAN33, TSPAN6, TSR1, TTC27, TTF2, TTK, TUBA4A, TUBB2A, TUFM, TXNDC12, TXNDC5, TYRO3, UCHL3, UCK2, UGP2, UGT3A2, UGT8, UMPS, UNC5D, UNC93B1, UNG, UPP1, UQCRH, URB2, USO1, USP11, USP28, USP44, USP9X, UTP20, UTP4, UXT, VAMP8, VASP, VCL, VCP, VIL1, VIM, VIPR1, VRK1, VRK2, VSNL1, WDHD1, WDR12, WDR43, WDR77, WEE1, WFDC2, WIPF1, WIPF3, WNT5A, XBP1, XPO6, XRCC2, XRCC5, YARS1, YARS2, YBX3, ZBTB17, ZBTB24, ZBTB3, ZBTB7B, ZC3H12A, ZC3HAV1, ZEB1, ZEB2, ZFP42, ZNF114, ZNF202, ZNF217, ZNF257, ZNF267, ZNF431, ZNF649, ZWILCH, ZWINT

Column: pone.0075682.s008.xls-Sheet0-Unnamed_2
Genes (966): A4GALT, AASS, ABCE1, ABRACL, ACAA2, ACAP1, ACP5, ACSM3, ACTC1, ACY1, ADAMTS19, ADAMTS8, ADCY2, ADGRG2, ADM, ADSL, ADSS2, AEN, AGPAT5, AGTRAP, AHCY, AIMP2, AK4, AKAP1, ALDH16A1, ALDH1B1, ALG1, ALG3, ALG6, ALG8, ALPL, ALYREF, AMD1, AMPD3, ANAPC1, ANKRD24, ANLN, ANO1, AP1M2, AP1S2, APOBEC3B, APOBEC3C, APOC1, APOE, APRT, ARHGAP11A, ARHGAP4, ARHGAP45, ARHGAP8, ARHGEF10, ARHGEF16, ARHGEF19, ARHGEF5, ARL2, ARPC1B, ARTN, ASF1B, ATAD3B, ATIC, ATP1A1, ATP2A3, AURKA, AURKB, BAX, BCAT1, BEND4, BIRC5, BLM, BRCA2, BRIP1, BST2, BUB1, BUB1B, C18orf54, C19orf33, C1QBP, C1orf94, CABLES1, CAD, CAMTA1, CARD10, CARD11, CARMIL1, CBLC, CBR1, CBS, CCDC150, CCDC169, CCKBR, CCL26, CCNA2, CCNB1, CCNB1IP1, CCNB2, CCNC, CCNE1, CCNF, CCNG1, CCNJL, CCT5, CD2AP, CD4, CD40, CD55, CD74, CD9, CDC123, CDC14B, CDC20, CDC25A, CDC25C, CDC42BPG, CDC45, CDC50B, CDC6, CDCA2, CDCA4, CDCA5, CDCA7, CDCA7L, CDCP1, CDH1, CDH3, CDK18, CDS1, CDT1, CDYL, CEBPZ, CECR2, CENPE, CENPH, CENPI, CENPK, CENPN, CENPU, CENPW, CGN, CGNL1, CHAF1A, CHAF1B, CHDH, CHEK1, CHEK2, CHRDL1, CHST4, CHST6, CHST9, CHTF18, CIDEB, CIP2A, CKMT1B, CKS1B, CKS2, CLDN10, CLDN3, CLDN4, CLDN6, CLDN7, CLSPN, CNDP2, CNKSR1, CNMD, COBL, COL9A1, COQ8A, CORO2A, COX5A, COX7C, CPNE7, CPVL, CRB3, CRIPTO, CSE1L, CTNNAL1, CTSC, CTSV, CTSZ, CUZD1, CXCL5, CYB5A, CYBA, CYCS, CYP2S1, CYYR1, DARS2, DAZL, DBF4, DBI, DCP2, DCPH1, DDB2, DDIAS, DDT, DDX11, DDX21, DDX54, DEK, DEPDC1, DEPDC1B, DERL3, DESI2, DHCR24, DHX33, DHX37, DIAPH1, DIAPH2, DIAPH3, DKC1, DLGAP5, DMC1, DNA2, DNAJA4, DNAJC2, DNMT3B, DPEP3, DPP4, DSC2, DSCC1, DSG2, DSP, DTL, DUS3L, DUSP23, DUSP5, DUT, DYSF, E2F7, E2F8, EARS2, EBPL, ECHDC3, EDA, EDARADD, EEF1E1, EGLN3, EHD4, EIF2S3, EIF3B, EIF4EBP1, EIF5A, ELAC2, ELF3, ELOVL6, ENO1, ENPP1, EPCAM, EPHA1, EPS8L2, ERBB2, ERBB3, ERCC6L, ERMP1, ERP29, ESCO2, ESPL1, ESRP1, ESRP2, ESYT3, ETV4, EXO1, EXOSC2, EXOSC5, EZR, F11R, F2RL1, FABP5, FADS3, FAM111B, FAM124A, FAM174B, FANCA, FANCB, FANCD2, FANCI, FASTKD4, FBL, FEN1, FERMT1, FGF19, FGFR4, FHDC1, FHOD1, FIRRM, FKBP4, FKBP5, FLAD1, FLT1, FLT4, FOSL1, FOXA3, FOXH1, FOXM1, FOXO1, FRAT2, FST, FUCA2, FXYD5, FZD5, FZD7, G3BP1, GABRA5, GAL, GALNT12, GALNT3, GALNT7, GART, GCDH, GCNT1, GDA, GDF3, GDPD2, GEN1, GFPT2, GGCT, GGT1, GINS1, GINS2, GJA1, GLB1L3, GLDC, GLI1, GLYATL1, GMNN, GNL3, GNL3L, GNPNAT1, GPATCH4, GPD2, GPR143, GPR176, GPRC5B, GPSM3, GPX3, GRB7, GRHL2, GRM4, GRPR, GRWD1, GSDMD, GSTO2, GSTP1, GYG2, H2AZ1, H2BC9, HACD1, HACL1, HAPLN3, HAS3, HEATR1, HELLS, HERC5, HESX1, HJURP, HLA-A, HLA-C, HLA-DOA, HLA-DPA1, HLA-DPB1, HLA-DQB1, HLA-DRA, HMGA1, HMGA2, HMGN5, HMMR, HMOX1, HNRNPAB, HNRNPF, HNRNPM, HOOK2, HPN, HPRT1, HPS3, HSD11B2, HSP90AB1, HSPA2, HSPA4, HSPA9, HSPD1, HTATIP2, HTR1A, HTR1D, HTR7, HYOU1, IARS1, ICMT, IDO1, IER2, IGF2BP1, IGF2BP3, IKBKE, IL17RB, IL4R, IMPA2, INHBE, IPO5, IQGAP1, IQGAP2, ITGA6, ITGB5, ITPK1, ITPR3, JADE2, JARID2, KANK1, KCNK6, KCNN2, KCNS3, KCTD14, KDM2B, KIF11, KIF14, KIF18B, KIF20A, KIF20B, KIF22, KIF23, KIFC1, KLKB1, KLRG2, KNTC1, KRT19, KRT7, KRT8, KRTCAP3, L1TD1, LAD1, LAMC2, LAMC3, LAPTM4B, LARGE2, LARS1, LARS2, LCK, LDHA, LDHB, LGR4, LIG1, LIN28A, LIN28B, LITAF, LLGL2, LPAR3, LPCAT1, LRAT, LSM3, LSM4, LSR, LTBR, LYAR, LYN, LYPLA1, M1AP, M6PR, MACC1, MAD2L2, MALL, MAN2A1, MAP7, MAP7D3, MASTL, MATK, MCCC2, MCM10, MCM3, MCM4, MCM5, MDN1, MELK, METAP1, METTL1, MFGE8, MFHAS1, MGME1, MGST1, MICB, MID1IP1, MIS18BP1, MLEC, MLKL, MLPH, MLXIPL, MMP25, MMS22L, MREG, MRPL11, MRPL15, MRPL30, MRPL37, MRPS15, MRPS9, MRTO4, MSH2, MSH6, MT-ND1, MT-ND2, MT1G, MTA3, MTAP, MTARC1, MTFP1, MTFR2, MTHFD1, MTHFD1L, MTHFD2, MTHFS, MTIF2, MX2, MYBBP1A, MYBL2, MYBPC2, MYC, MYCBP, MYH14, MYO1E, N4BP3, NAA15, NAA50, NACC1, NANOG, NASP, NAT10, NCAPG2, NCAPH, NCLN, NDC1, NDUFB9, NEK8, NEMP1, NFE2L3, NHERF1, NIP7, NLGN4X, NLN, NMI, NMRK2, NOLC1, NOP10, NOP16, NOP56, NOP58, NPAS1, NPM1, NPM3, NPR1, NQO2, NR2F6, NR6A1, NTHL1, NUCLEOLIN, NUDT1, NUDT15, NUP107, NUP155, NUP205, NUP210, NUP37, OCLN, OIP5, OLFML3, ORAI1, ORC1, ORC3, ORC6, OSBPL10, PABPC1, PABPC3, PAH, PAICS, PAK1IP1, PALD1, PAPLN, PARP1, PARP12, PARP14, PARPBP, PAWR, PCDH1, PCDHGA11, PCK2, PCLAF, PCOLCE2, PDCD11, PDGFA, PDIA6, PDLIM1, PDPN, PERP, PFAS, PFN1, PGAM1, PGAM5, PHB1, PHC1, PHGDH, PHLDA2, PIK3R2, PIK3R4, PIM1, PIM2, PINX1, PIPOX, PKMYT1, PLA2G3, PLAAT3, PLAAT5, PLAU, PLCB2, PLCB3, PLCG2, PLCXD1, PLEKHG6, PLK1, PLK4, PLPP1, PLPP2, PLS1, PLSCR1, PMAIP1, PMEL, PNO1, PNP, PNPLA6, POC1A, PODXL, POLA1, POLA2, POLD1, POLE, POLE2, POLQ, POLR1B, POLR1G, POLR3G, POP7, POU5F1, PPAN, PPAT, PPL, PPM1H, PPM1J, PPP2R5A, PPRC1, PPT1, PRDM14, PRDM5, PRDX1, PRDX4, PRDX6, PRELID1, PRIM1, PRKCD, PRODH, PRPS2, PRR13, PRSS8, PSAT1, PSIP1, PSMA2, PSMB8, PTBP1, PTPN6, PTRH2, PTTG1, PUM3, PUS7, PYCARD, PYGL, PYGM, QNG1, RAB17, RAB25, RAB34, RAD51, RAD51AP1, RAD54B, RAD54L, RAN, RANBP1, RARRES2, RASGRP2, RASIP1, RBM38, RBPMS, RCC1, RCC2, RCL1, REXO2, RFC2, RFC4, RHBDF2, RIF1, RNASEH2A, RNASEH2B, RNF125, RNF26, ROR1, RPA3, RPF2, RPL10A, RPL13A, RPL17, RPL22L1, RPL36A, RPL39L, RPL9, RPP25, RPS10, RPS26, RPS6KA1, RPSA, RRAS2, RRM2, RRM2B, RRP12, RRS1, RSPO4, RTKN2, RUMY4, RYR1, SAAL1, SACK1D, SACK1G, SACK1H, SALL1, SALL2, SALL3, SALL4, SAMHD1, SAV1, SCLY, SCN4A, SCN5A, SCNN1A, SDC4, SDR42E1, SEL1L3, SEMA6A, SEPHS1, SERBP1, SFRP1, SGO1, SH2B3, SH2D3A, SHMT1, SHMT2, SIGIRR, SINHCAF, SIT1, SIX4, SKA1, SKA3, SLC12A8, SLC15A3, SLC16A1, SLC16A5, SLC17A9, SLC1A5, SLC20A1, SLC25A13, SLC25A19, SLC25A21, SLC25A5, SLC26A6, SLC27A3, SLC27A6, SLC29A1, SLC29A2, SLC2A14, SLC2A3, SLC30A3, SLC38A5, SLC39A10, SLC39A14, SLC39A8, SLC3A2, SLC43A1, SLC43A3, SLC44A1, SLC4A11, SLC5A6, SLC6A6, SLC7A1, SLC7A2, SLC7A3, SLC7A5, SLC7A8, SLCO1A2, SLCO4A1, SLCO4C1, SLFN13, SLIRP, SMARCD2, SMC2, SMC4, SMC6, SMPDL3B, SMS, SNRPB, SNRPD1, SNRPD2, SNRPD3, SNRPN, SNX5, SOCS1, SOD3, SORL1, SOX13, SOX15, SPAG5, SPC24, SPC25, SPIB, SPINT1, SPINT2, SPMIP5, SPRY4, SRD5A3, SRM, SRSF2, SRSF7, SSBP1, ST14, ST6GAL1, STC1, STC2, STEAP3, STIL, STK26, STOM, STX3, STXBP2, STYX, SUCLG2, SUV39H1, SWAP70, SYT6, TACC3, TAF1D, TAF4B, TALDO1, TAP1, TAP2, TARS1, TBC1D4, TBC1D8, TCF7L1, TCF7L2, TCN2, TCOF1, TEAD4, TEK, TENT5B, TERF1, TERT, TESK2, TET1, TFAM, TFAP4, TFRC, TGS1, THBS4, THEMIS2, THOC6, THY1, TICRR, TIMCC, TIMELESS, TIMM13, TIPIN, TJP2, TJP3, TK1, TKT, TLCD1, TMC6, TMEM132B, TMEM97, TMPRSS2, TMX1, TNFRSF10A, TNFRSF11A, TNFRSF8, TNFSF11, TNNT1, TNNT2, TOMM40, TONSL, TOP1MT, TP53, TPCN2, TPST2, TRAF2, TRAIP, TRIB1, TRIM14, TRIM22, TRIM25, TRIM54, TRIM6, TRIML2, TRIP13, TSPAN33, TSPAN6, TSR1, TTC27, TTF2, TTK, TUBA4A, TUFM, TXNDC12, TXNDC5, TYRO3, UCHL3, UCK2, UGP2, UGT3A2, UGT8, UMPS, UNC5D, UNC93B1, UNG, UPP1, UQCRH, URB2, USO1, USP28, USP44, USP9X, UTP20, UTP4, VAMP8, VASP, VCL, VIL1, VIPR1, VRK1, VRK2, VSNL1, WDHD1, WDR12, WDR43, WDR77, WEE1, WFDC2, WIPF3, XRCC2, XRCC5, YARS1, YARS2, YBX3, ZBTB24, ZBTB3, ZBTB7B, ZC3H12A, ZC3HAV1, ZFP42, ZNF114, ZNF202, ZNF208, ZNF257, ZNF267, ZNF431, ZNF587B, ZNF649, ZWILCH, ZWINT
